Paper: PMC12752422
Source: Rummagene, which extracts columns of genes from supplementary tables. Genes are given as human symbols even where the study used another organism, and not in the table's order.

Column: 12935_2025_4144_MOESM2_ESM.docx-0-Table_S1_Primer_sequences_for_quantitative_real-time_polymerase_chain_reaction
Genes (6): ARG1, CD86, GAPDH, MRC1, NOS2, PTDSS1
